Paper: PMC4532636
Source: Rummagene, which extracts columns of genes from supplementary tables. Genes are given as human symbols even where the study used another organism, and not in the table's order.

Column: v1.xml-Table_1-Transporter
Genes (5): SLC28A2 SLC28A3 SLC29A2 SLC29A4 SLC29A3
